Source: Rummagene, which extracts columns of genes from supplementary tables. Genes are given as human symbols even where the study used another organism, and not in the table's order.

Genes (38): ALDH1A1 C5AR1 ADORA2B CBLB ATXN1 BEND7 ALDH1A3 AEN AMOTL2 ATF5 ANXA4 AREG BMI1 ARSD ALDH6A1 ASNS BDKRB2 BMAL1 AHR AJUBA BIRC7 CARD10 AKNA BIRC3 CCDC33 BBC3 ABLIM1 AGRN ADAM8 BMP2 ATF3 BDNF AKAP12 ANTXR2 ATP8A1 AQP3 BTG1 APOC1
Column: 41423_2025_1283_MOESM1_ESM.docx-3-ABCG2

Genes (42): CDH1 CDKN1A COL7A1 CDH11 CRCP CLDN7 CCNE2 CES1 CEBPG CDH2 CSRP2 CLDN11 COL1A2 COX19 CGA CLDN1 CEBPB CDCP1 CFD CD44 CLDN4 CD55 CCND2 COL6A3 CD82 CTNNB1 CCM2 CSRNP1 CDC25A CXCL5 CXCL8 CLIP2 CCND1 CD24 CDKN2A CHAC1 COL4A5 ITGA3 COL10A1 CHRM3 CDK12 CORO6
Column: 41423_2025_1283_MOESM1_ESM.docx-3-CCL20

Genes (41): ETV5 FLNA ELK3 DDR2 ERN1 DAB2 DNAJA1 DUSP4 CYP1B1 EXO1 DUSP6 DDIT4 ERBB2 ERBB4 FGFR2 DGKE DUSP1 FGFR3 CYP26B1 FGF5 EREG EYA4 ELMO1 ECM1 FGFR1 DUSP7 EPHA2 F2R EPCAM ERRFI1 DUSP5 FCGR2A EGR1 EGFR DUSP2 FBLN2 DDR1 ETS1 DAPP1 DSP FBN1
Column: 41423_2025_1283_MOESM1_ESM.docx-3-CYP1A1

Genes (40): IGFBP5 FYN GAB2 GEM IL1A IL24 GADD45A IER3 IGFN1 FOS HBEGF IGFBP6 HSPA1B HYAL1 GNA15 GJB5 IL1R1 GAP43 IGF1R FN1 IGSF3 GINS3 GATA3 GSDMB IL33R HRAS HSPA1A FOSL1 GALNT6 GJB3 FUT3 FNDC3B HIF1A ID2 IL1B IL11 FUT1 HMOX1 HS3ST1 GCH1
Column: 41423_2025_1283_MOESM1_ESM.docx-3-FN1

Genes (40): KRT18 LRBA MAN1A1 LPAR3 LAMC2 LRFN4 JDP2 KDM7A LIN7A ITGA5 LAMB2 LATS2 LIMA1 KYNU LRRC19 KLF6 ITGB1 MAP3K5 LMO4 LURAP1L LYPD3 KLHDC8B KRT15 KRT17 KRT7 KIF5B LYST MAP1B KDM6B KDM4A KRT16 JAG1 MAFF KCNG1 KRT8 LAMA3 KCNN3 ITGA2 ITGA6 JUN
Column: 41423_2025_1283_MOESM1_ESM.docx-3-INHBA

Genes (41): METTL27 MMP13 PGF MMP9 NFKBIA NFKB2 PHLDA1 MYORG MTSS1 NOTCH1 MMP1 NOTCH2NLA MYC PHLDB2 MYADM NF1 NR1D2 NXN NKX3-1 MDGA1 MET PDE4D NDRG1 NR1D1 NUAK2 MMRN1 MMP3 PCDH17 PDLIM4 MXD1 NTSR1 MPZL2 MRAS PAX6 NAV2 NRCAM NOTCH2 NAV3 KLK10 MINK1 PDGFRA
Column: 41423_2025_1283_MOESM1_ESM.docx-3-MAST4

Genes (41): RASGEF1A PIM1 PPIF PLOD2 RPS6KA2 PLK2 RELB PLOD1 PTPRH RND3 SDC1 RAC2 PTAFR PMAIP1 SCIN PLAU S100A14 PPP1R15A PSMB9 PRKCE PTPRM PTGS1 RHOB PTPRG RSPH3 PLEK2 RASAL2 SAT1 RAET1E RRM2 RARB PIK3CD PIK3R1 PTGS2 PLAUR RASSF2 PRDM1 PTEN PTX3 RIPK2 PKP2
Column: 41423_2025_1283_MOESM1_ESM.docx-3-PIK3CA

Genes (41): SERPINA1 SELENBP1 TFEB SMPD1 SERPINE1 SEMA3B STRA6 STC2 SEMA3A STK40 TFPI2 SIAH2 SYNGR3 SOX4 STEAP1 SH2B3 STC1 TFRC TC2N SLC7A11 SLC8B1 TGM1 SNAI2 SPRY4 SLC38A5 SUCNR1 SNPH SESN2 SNAI1 SP140 STX1A SERPINB1 SOCS3 SRGN SERPINE2 SPP1 SLC1A4 SH2B2 SLC29A3 SOX9 TCF7
Column: 41423_2025_1283_MOESM1_ESM.docx-3-SDC4

Genes (40): TWIST1 WNT5A TRIB2 TSC22D3 UGCG TRMU ULK4 ZNF114 UCHL1 UBASH3B TMEM156 UNG TLR6 THY1 ULBP2 TNFRSF9 VEGFA TNFRSF21 VASH1 TUFT1 TGFB1 UPP1 TUBA1A TRIB3 TJP1 VAV3 TNFRSF8 XBP1 TRIM35 THBS1 THBD VIM TNFSF9 TNFAIP3 TP53 WSCD1 TIMP1 TRIB1 ZEB2 ZEB1
Column: 41423_2025_1283_MOESM1_ESM.docx-3-TGFA

Genes (380): TRMU PLAUR DGKE IL1A MYADM CYP1B1 MYORG UNG KRT7 ATF3 PMAIP1 PDE4D TUBA1A TFRC SLC8B1 VEGFC HS3ST1 GINS3 LYST FLNA ATXN1 CCM2 PTEN EGFR CCDC33 SLC1A4 GAP43 S100A14 SOX9 BEND7 TRIM35 EYA4 CCND2 MPZL2 CCL20 COL4A5 PIM1 KCNG1 LURAP1L CXCL8 MAFF GATA3 DDR1 PGF FBN1 TNFAIP3 ALDH1A3 SPP1 STC1 PHLDB2 ATF5 MYC CDH1 NXN NR1D2 TRIB1 CYP26B1 ELMO1 ITGA2 IL1B TSC22D3 SLC38A5 TFPI2 TWIST1 ULBP2 ZEB2 PTPRM BTG1 LRFN4 CDK12 UBASH3B PLOD1 CGA PKP2 AKNA DUSP5 BMI1 KLF6 RPS6KA2 KRT18 SDC1 UGCG MMP9 THBS1 AMOTL2 IL33R KIF5B COL6A3 JUN PLOD2 CORO6 ZEB1 FCGR2A ATP8A1 PIK3R1 ZNF114 COX19 HBEGF PTX3 SNPH KRT16 SLC7A11 FYN PHLDA1 IL1R1 KRT15 DUSP7 CRCP ASNS KRT17 ERRFI1 ANTXR2 IL11 GSTP1 LRBA COL1A2 NAV2 PDGFRA PTGS1 GCH1 MAST4 MET RAC2 RIPK2 CXCL5 ERN1 KDM6B DDR2 ETV5 ID2 AKAP12 SYNGR3 STRA6 GNA15 DAB2 PLAU PLEK2 SDC4 IGFBP6 NF1 CBLB GSDMB CEBPG CFD CTNNB1 FOS SOCS3 SLC29A3 JAG1 NOTCH1 MINK1 CDH11 ALDH6A1 CEBPB PIK3CA SOX4 PIK3CD SIAH2 FGF5 LYPD3 CCND1 SRGN LPL CD24 MTSS1 IL24 TLR6 KCNN3 RRM2 GJB5 KRT8 HSPA1A MMP13 SERPINE1 EPCAM SH2B3 CSRNP1 MRAS ULK4 PTPRH SELENBP1 ARSD BDNF F2R NOTCH2NLA FNDC3B TC2N RELB AEN CHRM3 METTL27 FGFR2 PPP1R15A DNAJA1 HRAS CLDN1 CCNE2 CLDN4 APOC1 PLK2 COL7A1 ITGB1 SPRY4 GAB2 ADAM8 BIRC3 CDK7 LAMB2 TRIB3 MDGA1 HSPA1B NTSR1 ABLIM1 SAT1 CD82 LPAR3 NKX3-1 FGFR3 NOTCH2 NFKBIA DDIT4 FBLN2 CLDN11 MXD1 RAET1E HYAL1 BIRC7 AHR PTGS2 SERPINA1 CES1 PRDM1 CDH2 DUSP4 ANXA4 ALDH1A1 TIMP1 ELK3 LIMA1 TCF7 GJB3 LIN7A DAPP1 PTAFR LMO4 SNAI1 XBP1 TMEM156 ERBB2 LATS2 CLIP2 NUAK2 ADORA2B TNFRSF8 GALNT6 THY1 SH2B2 SUCNR1 JDP2 PRKCE KDM4A FUT1 IGFN1 CDC25A PTPRG AJUBA RASGEF1A CYP1A1 RSPH3 SERPINE2 SCIN SERPINB1 TUFT1 DUSP1 CHAC1 DUSP2 IGSF3 EREG EGR1 CARD10 PCDH17 CDKN2A KDM7A IGFBP5 STX1A TFEB TP53 VEGFA BBC3 RASAL2 C5AR1 NFKB2 NR1D1 PSMB9 DSP CDCP1 WSCD1 GADD45A TNFSF9 KLHDC8B MAP1B TNC FGFR1 EPHA2 LAMA3 TRIB2 VAV3 PDLIM4 VASH1 UCHL1 CD44 PAX6 AREG PPIF SEMA3A RHOB DUSP6 SP140 WNT5A ETS1 LRRC19 MAN1A1 UPP1 SMPD1 CDKN1A CSRP2 FN1 MAP3K5 CD55 COL10A1 KLK10 SNAI2 NDRG1 CLDN7 AQP3 RND3 GEM STC2 RARB TJP1 KYNU NRCAM HMOX1 ITGA6 RASSF2 SEMA3B SESN2 FOSL1 ECM1 INHBA MMP1 IER3 MMP3 FUT3 HIF1A AGRN ITGA5 LAMC2 ERBB4 ITGA3 MMRN1 EXO1 TGFA TGFB1 NAV3 STEAP1 THBD NGF TNFRSF9 ITGB2 BMP2 BMAL1 TGM1 VIM TNFRSF21 IGF1R ABCG2 FGF2 BDKRB2 STK40
Column: 41423_2025_1283_MOESM2_ESM.xlsx-Supplemental_table_S5-Unnamed_0

Genes (381): CCL20 SEMA3A SERPINA1 LAMC2 SH2B3 BEND7 PTPRM PCDH17 CYP1B1 SCIN TRIB2 PTPRH KYNU MYC DDIT4 ARSD PRDM1 CDK12 PLOD2 MMRN1 IGSF3 SPRY4 MTSS1 ZNF114 PTGS1 TLR6 ELMO1 NTSR1 CCNE2 COL6A3 ERBB2 TNF CES1 ITGA3 KRT17 C5AR1 IL24 PTPRG KLF6 FBLN2 ADAM8 MRAS RPS6KA2 WSCD1 SDC1 SH2B2 PLEK2 LAMA3 MET RIPK2 HYAL1 CCND1 STEAP1 GAP43 KRT7 CSRP2 DUSP2 PIK3R1 AQP3 ASNS EPHA2 CXCL8 KDM4A MMP1 EYA4 LYPD3 SERPINE1 TGM1 COL4A5 IGF1R ETS1 NOTCH2NLA CHRM3 HMOX1 ULBP2 ERBB4 JAG1 CRCP NXN ELK3 CBLB DUSP6 GNA15 CXCL5 KCNN3 DUSP4 DDR2 KLHDC8B MAN1A1 NOTCH1 DUSP7 SEMA3B SOX9 IL1R1 ADORA2B GAB2 GEM NAV3 IL33R THBS1 MDGA1 CDH1 NOTCH2 SLC8B1 LMO4 THBD SPP1 MAP1B VEGFA TNFRSF9 SESN2 VEGFC CCM2 TRIB3 TMEM156 TRIM35 IL1A TGFA PRKCE ALDH1A1 KDM6B TP53 HBEGF APOC1 TUFT1 PDE4D AKNA MAST4 NRCAM PTGS2 LIN7A TNFRSF8 KRT8 CYP1A1 TSC22D3 BIRC7 GSTP1 PTEN KIF5B LATS2 GALNT6 TRIB1 BMAL1 PAX6 INHBA RAC2 ATF5 ALDH6A1 PSMB9 AGRN PTAFR PIK3CA RND3 DAPP1 MAP3K5 AJUBA CDC25A MAFF GADD45A SERPINE2 FGFR3 ID2 NGF SLC1A4 CLDN11 SAT1 VAV3 CLDN1 LYST FNDC3B MYADM UPP1 STRA6 CYP26B1 PPP1R15A KLK10 ABCG2 DUSP1 THY1 PHLDB2 TCF7 MXD1 ANXA4 TNC BDNF CDCP1 MYORG HRAS BDKRB2 ITGB1 COL1A2 PPIF PMAIP1 FGF5 ULK4 FCGR2A CEBPB TRMU WNT5A TNFRSF21 CDH2 CHAC1 GJB3 PLOD1 MPZL2 RARB CCND2 NUAK2 ITGA6 CLDN4 SDC4 FGFR2 GINS3 COL10A1 LRFN4 RASSF2 KRT15 IER3 NFKB2 PHLDA1 IL11 SMPD1 LPAR3 IL1B BBC3 CSRNP1 CD44 GATA3 KRT16 TFPI2 CDH11 PDLIM4 SELENBP1 ATF3 UBASH3B ZEB1 AREG PDGFRA PLAUR NKX3-1 TGFB1 CDKN2A BMI1 CD55 ITGA2 LIMA1 SLC29A3 IGFBP5 ITGB2 MMP3 GJB5 TNFAIP3 FYN JDP2 ATXN1 UNG AMOTL2 IGFBP6 ALDH1A3 CFD FBN1 DUSP5 HIF1A LRRC19 PKP2 TWIST1 ABLIM1 RASAL2 TFEB SIAH2 PIK3CD SOX4 NAV2 LRBA BTG1 SLC7A11 MMP13 EREG CCDC33 STX1A AKAP12 LPL VIM FOSL1 GCH1 TUBA1A TC2N NR1D1 SUCNR1 EGR1 SLC38A5 XBP1 ANTXR2 RRM2 DSP CEBPG CDK7 PGF ECM1 AHR KCNG1 MMP9 FUT1 SNAI1 CD82 VASH1 ATP8A1 F2R BIRC3 CLIP2 SERPINB1 SRGN PLAU SOCS3 KDM7A RSPH3 CD24 DGKE CORO6 RASGEF1A NDRG1 STC2 SNPH JUN SYNGR3 FUT3 KRT18 PTX3 LURAP1L RELB FGFR1 TIMP1 COX19 ITGA5 NR1D2 TNFSF9 NFKBIA ETV5 FGF2 FLNA FN1 PIM1 UCHL1 CLDN7 MINK1 CGA HSPA1B DDR1 DNAJA1 UGCG FOS SNAI2 HSPA1A SP140 COL7A1 S100A14 STC1 RAET1E ZEB2 EPCAM CDKN1A DAB2 STK40 AEN EXO1 HS3ST1 ERRFI1 ERN1 LAMB2 IGFN1 PLK2 TFRC NF1 CARD10 BMP2 GSDMB EGFR CTNNB1 METTL27 TJP1 RHOB
Column: 41423_2025_1283_MOESM2_ESM.xlsx-Supplemental_table_S5-Symbol

Paper: PMC12041228
